Paper: PMC12681265 (part 4 of 6)
Gene lists read by software from the paper's tables and supplementary files (Rummagene). Names were converted to human gene symbols, whatever the organism studied; row order is not kept.

Column: additional_file_7_(study_overlap)_ddaf160.xlsx-Overlap_autosomes_Up_Down-Unnamed_7
Genes (360): AASDHPPT, ABCC5, ABCD3, ABITRAM, ACAA2, ACADM, ACKR3, ACTG1, ADAMTS2, ADGRL2, AGL, AHCYL1, AKAP1, ALDH5A1, ALG14, AMPD2, AMZ1, ANK2, ANKRD29, ANO4, AOX1, AP4B1, APBB1, ARHGAP29, ARSI, AS3MT, ASXL2, ATP1A3, ATP5PB, ATP9A, ATXN7L2, AUTS2, B4GALNT3, B4GALNT4, BCAS2, BIN1, BPTF, BRIP1, BTBD8, C17orf58, C8orf88, CADM1, CAMKK1, CAPZA1, CASKIN2, CAT, CBLB, CBX1, CBX2, CCDC18, CD101, CD302, CD58, CDC14A, CDC7, CDK14, CELSR2, CEP112, CEP152, CEPT1, CES4A, CHML, CLCC1, CNTN3, COIL, COL22A1, CSDE1, CSF1R, CTTNBP2, CTTNBP2NL, CYB561D1, CYP27C1, CYRIA, DBT, DCAF7, DCBLD1, DCLK1, DDX20, DERL1, DHX40, DIPK1A, DLX3, DNAAF4, DNAJC12, DNTTIP2, DOCK10, DPH5, DPYD, DR1, DRAM2, DUS1L, DYNC2H1, DYRK2, EED, EEIG2, ELAVL2, EN1, ENPP5, EPHA4, EVI2A, EVI5, EVPL, EXTL2, EYA2, FABP4, FAM117A, FAP, FASN, FBXL7, FHOD3, FKBP11, FNBP1L, FNDC10, FRRS1, FSD1, FTSJ3, FYB1, FZD4, GALM, GALNT1, GBP1, GCLM, GDAP2, GLB1L2, GLI1, GLMN, GNA13, GNAI3, GNAL, GPRIN1, GPSM2, GREB1L, GTF2B, GUCY2D, GVQW3, GXYLT2, HACD4, HELZ, HERC1, HIPK1, HLTF, HMG20B, HOMER2, HOXD4, HPDL, HS2ST1, HS3ST3B1, HSPA2, HTRA3, IL1R1, INTS2, ITGA4, KANK4, KAT7, KBTBD3, KCNMB4, KDELR3, KIF16B, KIF3C, KIF5A, KLF12, KLHDC7B, KLHL3, KYAT3, LAMA1, LAMTOR5, LMBR1, LRATD1, LRFN1, LRIG2, LRRC8B, LRRC8C, LRRIQ1, LUZP2, MACROH2A2, MAGI3, MAN1A2, MAP3K2, MAP9, MED13, MEST, MEX3A, MGA, MGMT, MIPOL1, MLF1, MMP2, MOXD1, MSANTD4, MSC, MTCL3, MTF2, MTMR4, MYADM, MYB, MYL9, NBEA, NEFH, NEFL, NEFM, NEO1, NID1, NIPSNAP3B, NME4, NOTCH2, NOVA2, NRAS, NRG4, NTNG1, ODF2L, OGDHL, OPN3, ORAI2, OSBPL1A, P2RY1, PALM, PALMD, PCSK5, PCTP, PDGFD, PDPN, PHTF1, PITX2, PKN2, PLCE1, PLCG2, PLEKHO1, PLXDC2, PNLIPRP3, PNPO, PRKCA, PRKD1, PRPF38B, PRPSAP1, PRTG, PRUNE1, PSMA5, PTBP2, PTPRB, PTPRN, PYGO1, QNG1, QSER1, RAC3, RAP1A, RASL10B, RBM12B, RBMXL1, RDH16, REL, RFX7, RHOF, RIPPLY3, RNF175, RNPC3, ROS1, RPAP2, RPL5, RPS3, RPS6KB1, RSAD1, RSBN1, RTN2, RWDD3, SARS1, SASS6, SCAMP5, SEC22B, SELENOF, SEMA4G, SEMA6B, SEMA6C, SH3GLB1, SHISA9, SHPRH, SIKE1, SIPA1L2, SLC16A10, SLC16A3, SLC16A4, SLC22A15, SLC26A11, SLC30A7, SLC35A3, SLC40A1, SLC5A3, SLC6A15, SLC71A1, SLITRK6, SNCA, SNF8, SNTA1, SNX22, SNX7, SOX12, SPAG9, SPOCD1, SRGAP2C, ST6GALNAC3, ST7L, STRIP1, STXBP3, STXBP4, SULT1E1, SUPT4H1, TAF13, TAFA3, TANC2, TBC1D30, TBKBP1, TCF4, TCF7, TET1, TGM5, TIAM2, TLCD4, TLCD4-RWDD3, TLK2, TLL1, TMED5, TMEM126B, TMEM167B, TNRC6C, TRIM33, TRIM37, TRIM45, TRIM6, TRMT13, TRPS1, TSNARE1, TTF2, TUB, TUBAL3, TUBD1, UBE3C, UCHL1, UGT8, UNC5C, UNK, UTP23, VANGL1, VAV3, WARS2, WDR3, WDR45B, WDR47, WFDC2, WNT10B, ZEB2, ZFC3H1, ZHX3, ZNF354C, ZNF469, ZNF594, ZNF644, ZNF652, ZNF697, ZNF704, ZNF737, ZNF879

Column: additional_file_7_(study_overlap)_ddaf160.xlsx-Overlap_autosomes_Up_Down-RPE1_4Δ_3Δ
Genes (1441): A4GALT, AADAT, AAK1, ABCA13, ABCE1, ABCG2, ABHD13, ABHD2, ABI3BP, ABLIM3, ACAP2, ACAP3, ACBD7, ACER3, ACIN1, ACTL6A, ACVR1, ACYP1, ADAM12, ADAM19, ADAM23, ADAMTS1, ADAMTS12, ADAMTS6, ADAT2, ADGRA3, ADGRF4, ADGRG6, ADGRL4, ADORA2B, ADPGK, ADTRP, AFG2A, AFP, AGAP6, AGAP9, AHCTF1, AHNAK, AIMP2, AIRIM, AKAP1, AKAP11, AKAP12, AKAP13, AKAP8L, AKAP9, AKR1B10, AKR1C3, ALDH1A3, ALG10, ALG10B, ALMS1, ALYREF, AMD1, AMDHD2, AMMECR1L, ANAPC5, ANGPT1, ANGPTL4, ANKH, ANKHD1, ANKRD10, ANKRD11, ANKRD18A, ANKRD50, ANKRD52, ANKRD9, ANLN, ANP32E, ANTXR2, ANXA10, ANXA5, AP3M2, APCDD1L, ARFRP1, ARGLU1, ARHGAP19, ARHGAP21, ARHGAP24, ARHGAP29, ARHGAP33, ARHGDIB, ARID1A, ARL6IP1, ARMC8, ARPC5, ARPC5L, ARSB, ARSK, ASCC3, ASH1L, ASPH, ASPM, ATAD3A, ATAD3B, ATAD5, ATF5, ATG12, ATL2, ATL3, ATM, ATP1B3, ATP2C1, ATR, ATRIP, ATXN1L, ATXN7L3B, AUP1, AURKA, AURKB, AUTS2, AZIN1, B3GLCT, B3GNT5, B4GALNT1, B4GALT2, B4GALT4, BAG2, BAK1, BAZ1A, BAZ1B, BBS5, BCL2, BCL2L2, BCL2L2-PABPN1, BICD2, BIRC2, BIRC5, BLM, BLMH, BLTP3B, BMAL2, BMP1, BMP2, BMPER, BMPR1B, BOD1L1, BORA, BPGM, BPNT2, BRCA1, BRCA2, BRI3BP, BRIP1, BRIX1, BTAF1, BTD, BTN2A1, BUB1, BUB1B, BUB3, BUD13, C11orf24, C11orf91, C12orf75, C18orf54, C1QTNF2, C21orf58, C4orf46, C5orf15, C5orf24, C5orf34, C6orf141, C9orf40, CACNG8, CAD, CALM2, CALML4, CALU, CAMK2G, CAMK4, CANT1, CAPRIN2, CASP6, CAV2, CAVIN2, CBX1, CCAR1, CCDC127, CCDC138, CCDC14, CCDC15, CCDC150, CCDC18, CCDC190, CCDC34, CCDC57, CCDC77, CCDC82, CCDC88A, CCN3, CCNA2, CCNB1, CCNB2, CCNF, CCNL1, CCNL2, CCP110, CCSAP, CD276, CD44, CD46, CD58, CD59, CD82, CDADC1, CDAN1, CDC20, CDC23, CDC25B, CDC25C, CDC27, CDC42BPA, CDC42EP4, CDC45, CDC50A, CDC7, CDCA2, CDCA3, CDCA4, CDCA5, CDCA7, CDCA8, CDH13, CDH2, CDH6, CDK1, CDK12, CDK17, CDK2, CDK5RAP2, CDK6, CDKN2C, CDKN2D, CDYL2, CEBPG, CENPA, CENPE, CENPF, CENPH, CENPK, CENPL, CENPN, CENPO, CENPP, CENPT, CENPU, CEP120, CEP128, CEP131, CEP135, CEP152, CEP164, CEP170B, CEP192, CEP250, CEP290, CEP295, CEP350, CEP43, CEP44, CEP55, CEP57L1, CEP78, CEP85, CEP97, CFAP298, CHAF1A, CHEK1, CHEK2, CHRNA5, CHST3, CHSY1, CHTF18, CHUK, CIART, CIP2A, CIT, CKAP2, CKAP2L, CKAP5, CKLF, CKLF-CMTM1, CKS1B, CKS2, CLASRP, CLDN11, CLDND1, CLIP1, CLK1, CLMP, CLSPN, CMC2, CNIH2, CNTNAP3, CNTNAP3B, CNTRL, CNTROB, COA7, COBLL1, COL12A1, COL13A1, COL17A1, COL18A1, COL1A1, COL27A1, COL3A1, COL4A1, COL5A2, COL6A3, COL7A1, COLGALT1, COMMD2, CPAP, CPE, CPOX, CPT1A, CPZ, CREB3L2, CRIP2, CRLF1, CRY2, CRYZ, CSE1L, CSGALNACT2, CSRNP2, CTDSPL2, CTPS1, CTSL, CUTC, CYP26B1, CYREN, CYTH2, DARS2, DAZAP1, DBF4B, DCAF16, DCBLD2, DCK, DCLRE1A, DCLRE1B, DCN, DCP2, DCUN1D4, DDIAS, DDX11, DDX21, DDX39A, DDX5, DDX55, DEGS1, DEPDC1, DEPDC1B, DGCR8, DHPS, DHRS9, DHX15, DHX29, DHX34, DHX9, DIAPH3, DICER1, DISP1, DLGAP5, DLX1, DMTF1, DNA2, DNAJC1, DNAJC2, DNAJC24, DNAJC9, DNMBP, DNMT1, DOCK4, DOCK7, DOLPP1, DONSON, DPH3, DPH7, DPP9, DPY19L4, DSCC1, DSG2, DSP, DST, DUSP12, DUSP4, DUSP6, DVL1, DYNC2H1, DYNC2I2, DYRK2, DZIP1, E2F1, E2F7, ECI2, ECT2, EDEM3, EDNRA, EDRF1, EED, EEF1AKMT2, EEIG2, EFNB2, EHBP1L1, EIF4A3, EIF4G2, EIF5, EIF5A2, ELOA, ELOVL6, ELP1, EME1, EMP1, EMP2, ENC1, ENOPH1, ENPP2, ENTR1, EP400, EPHB1, EPN2, EPOR, EPS8, ERCC3, ERI2, ERLEC1, ERLIN1, ESM1, ESPL1, ESRRA, ETV1, ETV4, ETV5, EVI2B, EXOSC10, EXOSC6, EXOSC8, EXTL2, EXTL3, EZH2, F2R, FAM110A, FAM111A, FAM13B, FAM168B, FAM171A1, FAM174C, FAM216A, FAM227A, FAM3C, FAM43A, FANCA, FANCC, FANCD2, FANCG, FANCI, FANCL, FANCM, FAR1, FAR2, FARSB, FAS, FBN1, FBXO30, FBXO43, FBXO45, FEM1C, FER, FERRY3, FEZ2, FGF1, FIGNL1, FIRRM, FJX1, FKBP11, FKBP14, FKBP9, FKRP, FMNL2, FN1, FNDC3B, FOXC2, FOXL1, FTSJ3, FUBP1, FUT8, FXYD5, FZD6, FZD8, FZR1, G0S2, G2E3, GABPB1, GABRB1, GAS2L1, GAS2L3, GCKR, GCLM, GCNT1, GDF11, GEMIN5, GEMIN6, GEN1, GFOD2, GGCT, GIGYF1, GINM1, GINS1, GJC1, GLMN, GMNN, GNB3, GNB4, GNG2, GNL3, GNPDA2, GOLGA8B, GOLIM4, GPAM, GPAT3, GPAT4, GPC6, GPR161, GPR3, GPSM2, GPX8, GRK5, GSPT1, GSR, GSTCD, GTPBP2, GTSE1, H2AX, H2AZ1, HAS2, HAS3, HAT1, HAUS2, HAUS3, HAUS4, HAUS5, HAUS6, HAUS8, HEATR1, HECTD4, HEMK2, HERC1, HERC3, HES1, HHIP, HIC2, HIF1A, HIPK1, HIPK2, HJURP, HLTF, HMCN1, HMGA2, HMGXB4, HMMR, HMOX1, HNRNPAB, HNRNPH3, HP1BP3, HRCT1, HRH1, HS3ST1, HSPA13, HSPA14, HSPH1, HTRA1, HTRA3, HUS1, HYAL2, HYCC1, ICMT, ID1, IFI16, IFI44L, IFNGR1, IFRD1, IFRD2, IGF2R, IGFBP1, IGFBP3, IKBIP, IL18BP, IL1B, IL1RAP, IL4R, IL6ST, ILF3, IMPA1, INCENP, INTS8, IPO11, IQCB1, IQCC, IQGAP3, ISM1, ITGA2, ITGA4, ITGA5, ITGA6, ITGAV, ITGB3, ITGB3BP, ITPR3, JADE2, JAG1, JAK2, JPT1, JPT2, JRK, JRKL, KAT2B, KATNAL1, KATNBL1, KCNC4, KCNJ2, KCNQ5, KCTD1, KCTD12, KCTD9, KHDC4, KIAA0586, KIAA0753, KIAA1217, KIAA1549, KIAA1549L, KIF11, KIF14, KIF18A, KIF18B, KIF20A, KIF20B, KIF22, KIF23, KIF24, KIF2C, KIF4B, KIF5B, KIRREL1, KITLG, KLC1, KLC2, KLF6, KLHL17, KLHL2, KLHL42, KMT2A, KMT2B, KMT2D, KMT5A, KNL1, KNOP1, KNSTRN, KNTC1, KPNA2, KPNB1, KRI1, KRR1, KRT15, LAMA4, LAMB1, LAMB3, LAMC1, LAMC2, LARP1, LATS1, LEMD2, LEMD3, LGALS3, LGALS3BP, LGMN, LHFPL2, LHFPL6, LIFR, LIN54, LIN9, LIPG, LMBRD2, LMF2, LMLN, LMNB1, LMNB2, LMTK2, LNPK, LOC122539214, LOX, LPXN, LRFN4, LRP12, LRP4, LRP8, LRR1, LRRC45, LRRC58, LRRC8C, LRRFIP1, LRRFIP2, LRRIQ1, LRWD1, LSG1, LSM11, LSM5, LTBP1, LTO1, LYAR, LYPD1, LYRM7, MACIR, MAD2L1, MAFG, MAK16, MANEAL, MAP3K5, MAP3K6, MAP4K4, MAPK6, MAPK8IP3, MARCHF7, MAST2, MASTL, MAT2A, MAZ, MBD4, MCL1, MCM10, MCM8, MCMBP, MCUB, MDFIC, MDGA2, MDN1, MECOM, MED13L, MELK, MET, METTL3, METTL4, MEX3A, MFAP3, MFAP3L, MFSD11, MFSD2A, MGAT2, MGME1, MICOS10-NBL1, MIIP, MIS12, MIS18BP1, MKI67, MLLT11, MMD, MMP14, MMP16, MMS22L, MND1, MNS1, MOB1B, MOK, MPHOSPH9, MPP3, MPZL1, MRE11, MRPS25, MSANTD2, MSL3B, MSRB3, MTBP, MTCL2, MTERF2, MTFR2, MTHFD2, MTMR11, MTMR6, MTOR, MTSS1, MTX3, MXD3, MYBBP1A, MYBL2, MYEF2, MYO5A, MYO7B, MYO9A, MYPN, MZT1, NAA15, NAA16, NAA40, NAE1, NAGK, NASP, NAV1, NAV3, NBL1, NBPF14, NBPF15, NBPF8, NCAPD2, NCAPD3, NCAPG, NCAPG2, NCAPH, NCAPH2, NCEH1, NCF2, NCKAP1, NCLN, NCOA7, NDC1, NDC80, NDST3, NECTIN1, NECTIN3, NEIL3, NEK1, NEK2, NEK7, NEMP1, NEMP2, NETO2, NEU3, NFATC2, NFATC2IP, NFATC3, NFE2L1, NFIA, NFKBIZ, NID1, NIF3L1, NIN, NKTR, NLGN1, NMNAT2, NOL11, NOP14, NOP2, NOP56, NOTCH1, NOTCH2, NPHP3, NPTN, NPTX1, NR1D2, NRF1, NRIP3, NRP1, NSD2, NSMCE4A, NSUN2, NSUN6, NT5C3A, NT5DC3, NUCKS1, NUF2, NUFIP2, NUP107, NUP155, NUP188, NUP205, NUP214, NUP35, NUP43, NUP50, NUP58, NUP62, NUP85, NUP98, NUSAP1, NXF1, ODC1, ODF2, ODR4, OIP5, ORC1, ORC6, OSBPL6, OSGEPL1, OSGIN1, OSMR, OSTC, OSTM1, OTUD3, OTULIN, P3H1, P3H4, PABPN1, PACC1, PAPPA, PARP2, PARP4, PARPBP, PBK, PBRM1, PCBD2, PCDH10, PCDH7, PCDH9, PCDHA1, PCDHA10, PCDHA11, PCDHA12, PCDHA13, PCDHA2, PCDHA3, PCDHA4, PCDHA5, PCDHA6, PCDHA7, PCDHA8, PCDHA9, PCDHAC1, PCDHAC2, PCDHB2, PCF11, PCGF3, PCGF6, PCLAF, PCM1, PCNA, PCNT, PCOLCE2, PDCD11, PDCD5, PDE3A, PDE7A, PDIA5, PDSS1, PDZD8, PEAR1, PEG10, PER2, PER3, PFAS, PGAP1, PGBD1, PGM3, PHF19, PHF7, PHLDA1, PHTF2, PIF1, PIGL, PILRB, PIMREG, PKD1, PKIA, PKMYT1, PLA2G4A, PLA2R1, PLAA, PLAT, PLAUR, PLCB3, PLCH1, PLCXD2, PLEKHB2, PLEKHG4B, PLK1, PLK4, PLOD1, PLOD3, PLXNA1, PLXNA2, PLXNA4, PMAIP1, PMEPA1, PMP22, PNISR, PNMA1, PNN, PNP, POC1A, POC5, POFUT1, POGK, POGLUT1, POGLUT2, POGLUT3, POLD1, POLD3, POLE, POLH, POLQ, POLR1A, POLR2B, POLR2D, POLR3G, POP1, POSTN, PPAT, PPIC, PPIL3, PPIP5K2, PPM1L, PPP2CB, PPP2R5C, PPP5C, PPP6R3, PPRC1, PPTC7, PRC1, PRDM8, PRELID2, PRIM1, PRIMPOL, PRKD3, PRKDC, PRNP, PRPF3, PRPSAP1, PRR11, PRRC2C, PRRX1, PRSS53, PSMC3IP, PSMD11, PSMD14, PSME4, PTGFR, PTGS2, PTHLH, PTP4A1, PTPDC1, PTPN14, PTPN22, PTPRG, PTTG1, PTX3, PUM2, PUS7, PXMP4, PXYLP1, QRICH2, QRSL1, QSER1, QSOX2, QTRT2, RAB23, RAB27B, RAB8A, RACGAP1, RAD1, RAD21, RAD23A, RAD51AP1, RAD51C, RAD54B, RAD54L, RALGAPA1, RALGAPB, RANBP17, RANBP2, RANBP6, RAP1GAP2, RAP1GDS1, RASSF1, RBBP6, RBBP8, RBL1, RBM12B, RBM5, RBM8A, RCC1, RCN2, RECK, RECQL, REEP4, RELN, RELT, RESF1, RFC3, RFC4, RFWD3, RGMB, RGS12, RGS17, RGS2, RHEB, RHNO1, RIF1, RMDN3, RMI1, RNF34, ROBO1, RPA2, RPAP2, RPP30, RRM1, RRM2, RSRP1, RTEL1, RTTN, RUFY2, RUMY1, RUSC1, S100A10, S1PR3, SAC3D1, SACK1D, SACK1G, SACS, SAMD15, SAMD9L, SANBR, SAP130, SAPCD2, SASS6, SAXO6, SBSN, SCARA3, SCLT1, SDC1, SEC22C, SEC61A2, SELENOS, SEMA3A, SENP5, SERPINA3, SERPINB2, SERPINH1, SESTD1, SETD2, SFPQ, SFR1, SGCE, SGO1, SGO2, SH2B3, SH3PXD2B, SH3RF3, SHCBP1, SHOX2, SHPRH, SKA3, SLC16A14, SLC16A7, SLC19A1, SLC1A5, SLC20A1, SLC22A23, SLC25A15, SLC25A30, SLC25A37, SLC27A4, SLC36A1, SLC37A3, SLC39A6, SLC39A8, SLC4A7, SLC5A6, SLC6A15, SLC71A2, SLC7A11, SLC7A6, SLC9A3, SLC9D1, SLCO1C1, SLCO3A1, SLF2, SLIT2, SLITRK5, SLK, SLTM, SMAD5, SMAGP, SMARCA4, SMC2, SMC3, SMC4, SMCHD1, SMG1, SMG8, SMIM12, SMIM13, SMIM3, SMTN, SNRNP200, SNTB2, SOAT1, SOCS4, SON, SOX11, SOX9, SPAG5, SPAG9, SPARC, SPATS2L, SPC24, SPDL1, SPEN, SPINDOC, SPOCK3, SPOUT1, SPPL2A, SPRED1, SPRY4, SPRYD3, SPTBN1, SRGAP2, SRGN, SRRM2, SRRT, SRSF4, SRSF5, SRXN1, SS18, SS18L1, SSX2IP, STAG1, STAMBPL1, STARD9, STC2, STEAP1, STEAP1B, STIL, STIM2, STRIP1, STRN4, STX1A, STX2, SUGP2, SULT1B1, SUN1, SUN2, SUN3, SVIL, SYNE2, SYNJ2, TACC2, TACC3, TARDBP, TASOR2, TATDN2, TBC1D31, TCERG1, TCHP, TCOF1, TDG, TEDC1, TENT4A, TERT, TET3, TEX30, TFCP2, TFPI, TFPI2, TFRC, TGFA, TGFBR2, TGOLN2, THAP10, THBS1, THRB, THSD4, TIA1, TICRR, TIGD1, TIGD7, TIMELESS, TIMM10, TIMM21, TIPE1, TIPIN, TLR4, TLR6, TMED5, TMEM138, TMEM158, TMEM165, TMEM168, TMEM170A, TMEM181, TMEM185B, TMEM200A, TMEM200B, TMEM209, TMEM259, TMEM33, TMEM38B, TMEM51, TMEM59L, TMEM87A, TMEM97, TMPO, TMTC3, TMX1, TMX4, TNC, TNFRSF10B, TNFRSF10D, TNFRSF11A, TNFRSF19, TNFRSF21, TNFSF9, TNPO1, TNPO2, TOMM5, TONSL, TOP2A, TOPBP1, TOR1AIP1, TOR1B, TOR4A, TP73, TPMT, TPR, TPRKB, TPX2, TRABD2A, TRAF2, TRAF5, TRAIP, TRIB2, TRIM7, TRIP13, TRMT13, TRMT61A, TROAP, TRPC3, TRRAP, TSC22D1, TSHZ1, TSLP, TSPAN13, TSPAN3, TTC14, TTC17, TTC23L, TTF2, TTK, TTL, TTLL4, TUBA1C, TUBB4B, TUBD1, TUBG1, TUBGCP3, TUG1, TUSC3, TYK2, TYMS, U2SURP, UBA2, UBA6, UBAP2, UBE2C, UBE2E3, UBE2O, UBE2S, UBE2T, UBE3C, UBR4, UBR5, UBTF, UGGT2, UGT8, UHRF1, UHRF2, ULBP2, ULK2, UMPS, UNKL, URB1, USP12, USP13, USP16, USP24, USP31, USP36, USP7, UTP20, UTRN, UXS1, VANGL1, VCAN, VCPKMT, VIT, VMP1, VPS37A, VRK2, WDHD1, WDR53, WDR62, WDR75, WIPF1, WNT5A, WSB1, WWTR1, XPO1, XPO5, XRCC2, XRCC4, XXYLT1, YAP1, YWHAH, ZBED4, ZBED5, ZBTB2, ZBTB26, ZBTB40, ZC2HC1A, ZDHHC14, ZDHHC6, ZFC3H1, ZFP62, ZFTA, ZFYVE27, ZGRF1, ZMYM1, ZMYND19, ZNF107, ZNF121, ZNF142, ZNF175, ZNF276, ZNF302, ZNF318, ZNF385D, ZNF431, ZNF469, ZNF500, ZNF532, ZNF562, ZNF587B, ZNF598, ZNF692, ZNF718, ZNF783, ZNF789, ZNF83, ZNF891, ZPLD1, ZSCAN12, ZWILCH, ZWINT, ZYG11A

Column: additional_file_7_(study_overlap)_ddaf160.xlsx-Overlap_autosomes_Up_Down-Unnamed_9
Genes (1584): AACS, AAMP, AARS1, AASS, ABCA2, ABCA7, ABCC3, ABHD12, ABHD14A-ACY1, ABHD14B, ABHD4, ABHD8, ABTB1, ACAA1, ACADSB, ACAT1, ACBD4, ACKR3, ACO1, ACO2, ACOT11, ACOT2, ACP6, ACSF2, ACSL3, ACSS2, ACTA2, ACTG1, ACTR1B, ACY1, ADAM9, ADAMTSL1, ADAMTSL3, ADARB1, ADCY9, ADGRG1, ADI1, ADM, ADORA1, AGBL5, AHCY, AHCYL1, AIG1, AJUBA, AK1, AK4, AKT1S1, ALAD, ALDH18A1, ALDH1B1, ALDH2, ALDH3B1, ALDH4A1, ALDH6A1, ALDH7A1, ALDOA, ALPK2, AMOTL2, AMPD3, ANAPC16, ANKEF1, ANKRD34A, ANO10, ANXA11, ANXA2, ANXA6, AOX1, AP2M1, AP2S1, APBB1, APEH, APH1B, APLP1, APLP2, APOBEC3C, APOBEC3F, APOL2, APOL6, APPBP2, APRT, ARAP1, ARAP2, AREL1, ARF3, ARF4, ARF5, ARFGAP2, ARFGEF3, ARFIP2, ARHGAP26, ARHGEF17, ARHGEF18, ARHGEF25, ARHGEF37, ARID5B, ARL2, ARL2BP, ARL6IP4, ARL6IP5, ARL9, ARLN, ARMC9, ARNT2, ARPC1B, ARRB1, ARRB2, ARRDC3, ARSI, ARVCF, AS3MT, ASAP1, ASCC1, ASL, ASNS, ASPHD1, ASPHD2, ASRGL1, ATG13, ATOH8, ATP10A, ATP13A2, ATP1B1, ATP2A2, ATP5F1A, ATP5MC2, ATP5MF, ATP5PO, ATP6V0A1, ATP6V0C, ATP6V0D1, ATP6V0E2, ATP6V1A, ATP6V1B2, ATP6V1C1, ATP7B, ATP8A2, ATP8B1, ATP9A, ATPAF1, ATRNL1, ATXN10, AVPI1, AXL, B3GNT7, B4GALT1, B9D1, BABAM1, BABAM2, BAMBI, BANF1, BANK1, BBS1, BBS2, BCAM, BCAS3, BCHE, BCKDHA, BCKDHB, BCKDK, BCL2L1, BCL2L13, BCL3, BDH2, BFSP1, BHLHE41, BICC1, BIN1, BIRC3, BLCAP, BLTP2, BMAL1, BMF, BMP4, BNC2, BNIP3, BNIP3L, BOK, BSG, BTBD2, BTF3, BTN3A1, BTN3A2, C12orf57, C1QTNF5, C1orf198, C22orf39, C2CD2, CA11, CA9, CADM1, CADM4, CADPS2, CALCOCO1, CALD1, CALHM2, CALR, CAMSAP3, CAP2, CAPN1, CAPNS1, CAPS, CARD10, CARNS1, CASP1, CASS4, CASTOR1, CAT, CBS, CCBE1, CCDC106, CCDC25, CCDC3, CCDC6, CCDC71L, CCDC80, CCDC85A, CCDC85B, CCN1, CCNDBP1, CCNG1, CCNI, CCNY, CCS, CD101, CD177, CD34, CD68, CDC42EP1, CDC42EP3, CDH18, CDK18, CDK2AP2, CDKL2, CDKN1B, CDKN2B, CDRT4, CDV3, CEBPD, CELSR2, CEMIP, CERS4, CES2, CFAP263, CFDP1, CFL1, CGNL1, CGREF1, CHCHD5, CHIC2, CHMP2A, CHMP3, CHMP4B, CHP1, CHST15, CHTOP, CIB2, CIC, CITED2, CKB, CLCN3, CLIC4, CLIP3, CLTCL1, CMBL, CMIP, CMTM3, CMTR1, CNDP2, CNN1, CNN2, CNN3, CNOT6, COASY, COL11A1, COL8A1, COL8A2, COLGALT2, COMMD7, COMMD9, COPB2, COPE, COPS6, COPZ1, COQ8B, CORO1A, CORO1B, CORO2B, COTL1, COX4I1, COX5B, COX7C, CPA3, CPA4, CPM, CPNE7, CPT1C, CPT2, CRABP2, CRACDL, CREBL2, CREBRF, CREG1, CRIM1, CRIPT, CRPPA, CRTC1, CRYAB, CSDC2, CSRNP1, CSRP1, CTDSP2, CTSD, CTSH, CTSK, CTTNBP2NL, CUEDC2, CUL7, CXADR, CXCL16, CXXC5, CYB5D2, CYBRD1, CYFIP2, CYLD, CYP1B1, CYP2U1, CYRIA, CYSTM1, DAAM2, DAP, DAPK1, DAPK2, DAPK3, DARS1, DAZAP2, DBI, DBNDD1, DBNL, DCAF6, DCAF8, DCDC2, DCTN1, DCTN2, DDAH1, DDIT3, DDIT4, DDX19B, DDX41, DECR1, DENND1A, DENND2A, DENND2B, DENND2D, DENND3, DENND6B, DGLUCY, DHCR24, DHCR7, DHX40, DIO2, DIRAS1, DLG1, DLGAP4, DMGDH, DMKN, DMPK, DMTN, DNAJB2, DNAJB5, DNAJB6, DNAJC15, DNAJC4, DNAJC6, DNASE2, DNMT3A, DNPEP, DNPH1, DOCK2, DOK4, DPH1, DPY19L3, DRAM1, DSTN, DTNA, DTNB, DUSP1, DUSP3, DYSF, EAPP, EARS2, ECHDC3, ECHS1, EDF1, EEF1A1, EEF1G, EEF2, EFCAB14, EFEMP1, EFEMP2, EFR3A, EGR1, EIF3E, EIF3F, EIF3H, EIF3L, EIF4B, EIF4H, ELF1, ELL2, ELN, ELOB, ELOVL2, ELOVL7, ENDOD1, ENO1, ENO2, EPAS1, EPB41, EPB41L1, EPN1, EPS8L2, ERAP1, ERBIN, ERF, ERG28, ERP29, ETFB, ETHE1, ETNK2, ETS2, EXOC4, EXT1, EXTL1, EYA4, F11R, FAAP100, FAAP20, FADS2, FADS3, FAH, FAHD2A, FAHD2B, FAM107A, FAM107B, FAM131A, FAM131B, FAM131C, FAM162A, FAM229B, FAM241B, FAM8A1, FBLN7, FBXL16, FBXL20, FBXO25, FBXO32, FBXO33, FBXW4, FBXW8, FCGR2A, FCGRT, FCHSD2, FCMR, FDXR, FGGY, FHDC1, FHIP1A, FHL2, FHL3, FIBP, FIG4, FILIP1L, FIS1, FKBP1A, FKBP1B, FKBP5, FKBP8, FLOT2, FMN1, FN3K, FNIP2, FOS, FOSB, FOSL2, FOXN3, FOXO3, FOXP2, FOXS1, FRMD4A, FRMD6, FTH1, FTL, FUCA1, FUOM, FUZ, FYCO1, FYN, FZD2, G6PC3, GABARAP, GABARAPL1, GADD45B, GAL3ST4, GALK1, GALM, GALNT1, GALNT16, GALNT2, GAMT, GANAB, GAPDH, GAREM2, GARRE1, GAS6, GATB, GBE1, GBGT1, GBP1, GBP2, GCAT, GCHFR, GDAP1, GDF6, GET3, GFRA1, GHITM, GLDC, GLIS1, GLMP, GLT8D2, GLUL, GMDS, GMPR, GNAI2, GNAS, GNG12, GNPDA1, GNS, GOLPH3L, GPD1L, GPI, GPNMB, GPR176, GPR39, GPRC5A, GPRC5C, GPSM1, GPT2, GPX1, GPX4, GRAMD2B, GRAMD4, GRB7, GRHPR, GRIK5, GRIN2A, GRINA, GRN, GSDME, GSE1, GSN, GSTA4, GSTK1, GSTM2, GSTM4, GSTP1, GSTZ1, GTF2I, GTF2IRD1, GYS1, H6PD, HABP4, HADHA, HADHB, HCFC1R1, HDAC11, HDAC3, HDAC5, HDAC9, HDDC3, HDHD2, HEBP1, HEBP2, HECW2, HEG1, HERPUD1, HEXIM1, HIBADH, HIGD2A, HIP1R, HK1, HMG20A, HMGCL, HMGXB3, HNMT, HNRNPC, HOGA1, HOPX, HPCAL1, HPS1, HPSE, HS1BP3, HSBP1L1, HSD17B14, HSD17B4, HSPA2, HSPA5, HSPB1, HSPB2, HSPB6, HSPB7, HSPB8, HTR1D, ICAM1, IDH1, IDH2, IDH3B, IDI1, IDNK, IER2, IFI30, IFI35, IFIH1, IFITM10, IFITM2, IFITM3, IFNLR1, IGF1R, IGF2BP2, IL10RB, IL11, IL17RC, IL1RN, INAVA, ING4, INPP4B, INPP5B, INPP5J, INPP5K, INPPL1, INSIG1, INSIG2, IP6K2, IRAK1BP1, IRF2, IRF6, ISG15, ITGA3, ITGA7, ITGB4, ITGB8, ITM2C, IVD, JAK1, JDP2, JMY, JPH2, JUNB, JUND, JUP, KALRN, KCNAB2, KCNH3, KCNIP3, KCNK2, KCNK6, KCTD10, KCTD18, KCTD20, KCTD4, KDM3A, KDM4B, KHK, KIAA0319L, KIAA0930, KIAA1191, KIF1C, KIF3C, KIF6, KLC4, KLF9, KLHDC8B, KLHL24, KLHL5, KMT2E, KREMEN1, KREMEN2, KRT18, KRT7, KRT8, KRT80, KRT86, KYAT3, LACTB, LAMP1, LANCL2, LASP1, LBH, LDB3, LDHB, LFNG, LGALS1, LGALS8, LHPP, LHX2, LIF, LIMCH1, LIMD2, LIMK1, LIMK2, LITAF, LLGL2, LMBRD1, LMO7, LMOD1, LMTK3, LOC102724023, LOC102724428, LOC112694756, LOC728392, LONP1, LOXL1, LOXL4, LPCAT2, LPCAT3, LPIN1, LRATD2, LRFN1, LRFN3, LRMDA, LRP10, LRRC2, LRRC42, LRRC61, LRRN1, LTA4H, LTBP2, LY75-CD302, LYRM9, LZTS1, LZTS2, MACROH2A2, MAF1, MAGI1, MAN2B2, MANF, MAP1LC3B, MAP2, MAP2K3, MAP4, MAP4K2, MAP6, MAPK13, MAPK3, MAPKAPK3, MARCHF1, MARCHF8, MARCHF9, MARK4, MATN2, MATN3, MBNL2, MBP, MCAM, MCCC1, MCCC2, MDGA1, MDH1, MDH2, ME1, ME3, MECR, MED16, MEF2A, MEF2D, MEGF8, MEGF9, MEIOC, MEIS1, MEST, METRN, MFRP, MFSD1, MFSD6, MGAT5B, MGST2, MGST3, MIA3, MIDN, MIER1, MINDY1, MINDY4, MITF, MKNK2, MLEC, MMAB, MME, MMP15, MMP2, MMP24OS, MMUT, MN1, MNT, MOCS1, MOSPD3, MOV10, MOXD1, MPG, MPI, MPP2, MR1, MRAS, MRPL28, MRPL33, MRPS21, MRPS24, MRTFA, MSC, MSMO1, MSRB1, MSRB2, MT1E, MT1F, MT1M, MT1X, MT2A, MTA3, MTMR14, MTMR4, MVB12A, MVP, MXD4, MXI1, MXRA7, MXRA8, MYD88, MYH9, MYL6, MYL6B, MYLK, MYLK2, MYO18A, MYO1C, MYO1E, MYO5B, MYO5C, MYOF, MYORG, MYRF, NAAA, NAB2, NACAD, NACC2, NADSYN1, NAGPA, NANS, NAP1L1, NAP1L5, NAPA, NARF, NAT14, NATD1, NAXE, NBEA, NBEAL1, NBR1, NCDN, NCKAP5L, NCKIPSD, NDFIP2, NDRG1, NDRG4, NDST1, NDUFA11, NDUFA13, NDUFA8, NDUFAF3, NDUFB5, NDUFB8, NDUFS7, NEDD9, NEK6, NEK9, NEXN, NFASC, NFKB1, NFKBIA, NFKBIE, NHERF1, NHERF2, NHSL3, NINJ1, NIPSNAP1, NLRP1, NMNAT3, NMU, NNMT, NNT, NOAZFP, NOP53, NOX4, NPAS1, NPC2, NPEPL1, NPEPPS, NPR3, NPRL3, NQO1, NR3C2, NRSN2, NSMF, NT5E, NTPCR, NUAK2, NUCB1, NUDT14, NUDT18, NUDT22, NUP210, NUPR1, NXN, OAZ1, OAZ2, OBSCN, OBSL1, OCEL1, OGFRL1, OLA1, OLFML2A, OPTN, ORAI3, ORMDL3, OSBPL9, OVCA2, OXA1L, OXSR1, OXTR, P2RX4, P2RX6, P4HA1, PABPC1, PACSIN3, PAIP2, PAK2, PALD1, PALLD, PAOX, PAQR5, PARD3B, PARD6A, PARD6B, PARP14, PARP9, PARVA, PARVB, PATJ, PAWR, PBXIP1, PC, PCBD1, PCBP4, PCCA, PCCB, PCED1B, PCGF5, PCYT2, PDCD4, PDE1A, PDE1C, PDE4DIP, PDE5A, PDGFB, PDGFC, PDGFRB, PDHB, PDK1, PDK2, PDLIM1, PDLIM2, PDLIM7, PDZD7, PEBP1, PEF1, PEPD, PEX6, PFDN5, PFKFB3, PFKL, PGAM1, PGD, PGLS, PGM1, PGM5, PGPEP1, PGRMC2, PHACTR2, PHB2, PHGDH, PHLDB1, PHPT1, PI4K2A, PICK1, PIK3C3, PIK3CD, PIK3IP1, PINK1, PIP5K1A, PJA2, PKIG, PKM, PKN1, PKP2, PLAAT3, PLAAT4, PLBD2, PLCD1, PLCD3, PLCE1, PLEKHA2, PLEKHA4, PLEKHA7, PLEKHB1, PLEKHM2, PLK2, PLOD2, PLPP4, PLTP, PLXNB2, PM20D2, PML, PNKD, PNPLA2, PNPLA3, PNPO, PNRC1, POLD4, POLR2E, POLR2L, POLR3GL, PPA2, PPARA, PPARD, PPCS, PPDPF, PPFIA4, PPL, PPM1H, PPP1CA, PPP1CB, PPP1R13L, PPP1R21, PPP1R3C, PPP1R7, PRCP, PRDX2, PRDX5, PRICKLE1, PRKAR1B, PROM2, PROS1, PRPF6, PRR13, PRR36, PRR5, PRRG4, PRRT3, PRXL2A, PSAP, PSD, PSG4, PSMA2, PSMB10, PSMB6, PTBP3, PTCH1, PTGFRN, PTGR1, PTK2B, PTOV1, PTPN1, PTPN18, PTPRB, PWWP3A, PXDC1, PXDN, PYGL, PYROXD2, QARS1, QDPR, QKI, QPRT, RAB10, RAB11FIP1, RAB13, RAB1B, RAB26, RAB30, RAB31, RAB34, RAB38, RAB3IP, RAB5B, RAB7B, RAB8B, RABAC1, RACK1, RARA, RARG, RASAL2, RASD2, RASSF4, RBM14-RBM4, RBM4, RBP1, RCAN1, RDH10, RDH5, REEP2, RETREG3, RFNG, RFXANK, RGS3, RGS5, RGS9, RHBDD2, RHOD, RHOF, RHOQ, RIMOC1, RITA1, RNASEK, RNF10, RNF103, RNF103-CHMP3, RNF11, RNF115, RNF141, RNF144B, RNF185, RNF208, RNF38, RNF41, RNPEP, RNPEPL1, RPL10A, RPL11, RPL12, RPL13, RPL13A, RPL14, RPL15, RPL18, RPL18A, RPL19, RPL22, RPL23, RPL23A, RPL27, RPL27A, RPL28, RPL29, RPL3, RPL30, RPL31, RPL32, RPL37, RPL37A, RPL4, RPL5, RPL8, RPLP0, RPLP2, RPS11, RPS14, RPS16, RPS19, RPS2, RPS23, RPS27, RPS27L, RPS3, RPS3A, RPS5, RPS6, RPS6KA2, RPS8, RPSA, RPSA2, RRAGA, RRAS, RTF2, RTN2, RTN3, RUSC2, RUSF1, RWDD2A, S100A13, SALL2, SAMD10, SAMD11, SBK1, SCAMP2, SCAMP5, SCAND1, SCARB1, SCD, SCN5A, SCP2, SCRN1, SCRN2, SDC3, SDC4, SDHC, SEC14L1, SEC14L2, SEC14L6, SEC22B, SECTM1, SELENOM, SELENON, SEMA3B, SEMA3F, SEMA4G, SEMA6B, SEPTIN4, SEPTIN5, SEPTIN9, SERINC1, SERINC2, SERINC5, SERP2, SERTAD1, SETX, SF3B6, SFRP1, SFXN2, SH2D4A, SH3BP4, SH3BP5, SHANK2, SHB, SHC2, SHFL, SHISA4, SHKBP1, SHMT2, SIDT2, SIRPA, SIX3, SKAP2, SKIC8, SKP1, SLC12A8, SLC16A3, SLC16A4, SLC1A4, SLC20A2, SLC25A1, SLC25A23, SLC25A3, SLC26A2, SLC27A1, SLC29A2, SLC29A4, SLC2A1, SLC2A12, SLC2A3, SLC33A2, SLC35F3, SLC35H1, SLC37A2, SLC38A2, SLC41A2, SLC46A1, SLC48A1, SLC4A3, SLC4A4, SLC6A6, SLC7A14, SLC7A5, SLC7A8, SNAP23, SNCG, SND1, SNF8, SNRPC, SNRPN, SNTB1, SNURF, SNX1, SNX17, SNX18, SNX2, SNX33, SOD1, SOD2, SOD3, SORBS2, SORD, SORT1, SPAG4, SPART, SPATA20, SPECC1, SPG21, SPINT1, SPINT2, SPMIP4, SPNS2, SPOP, SPP1, SPSB1, SQLE, SQOR, SRC, SREBF1, SREBF2, SRF, SRP14, SRSF3, SSC5D, SSH1, SSH3, ST13, ST3GAL5, ST6GAL2, ST6GALNAC2, ST6GALNAC6, ST8SIA6, STAC, STAP2, STARD10, STARD4, STAT2, STAT6, STAU2, STEAP3, STK17B, STK38L, STK40, STMN1, STON1, STX1B, STYXL1, SUCLG2, SUMF1, SUMO1, SUOX, SUPT4H1, SUSD1, SYDE2, SYNC, SYNGR2, SYNGR3, SYNPO, SYT11, SYT12, SYVN1, TADA3, TAF10, TAGLN2, TBC1D17, TBC1D22A, TBC1D23, TBCK, TBL1XR1, TBX18, TBX20, TCEA2, TCF7, TCN2, TCP11L2, TEAD3, TECPR1, TES, TFDP2, TGFB1, TGFB2, TGM2, THBS3, THRA, THY1, TICAM1, TIMP2, TIMP3, TIPARP, TIRAP, TK2, TKT, TLCD4, TLE4, TLR3, TLX2, TM7SF2, TMEM120A, TMEM123, TMEM130, TMEM135, TMEM14B, TMEM150A, TMEM170B, TMEM198, TMEM219, TMEM25, TMEM255B, TMEM263, TMEM54, TMEM63B, TMEM8B, TMEM94, TMEM98, TMSB10, TMT1B, TNFAIP1, TNFAIP2, TNFRSF1B, TNFSF12-TNFSF13, TNFSF13, TNIP1, TNNT1, TNS1, TNS2, TNS3, TOLLIP, TOM1, TOM1L1, TOMM34, TP53, TP53INP1, TP53INP2, TPCN1, TPD52, TPD52L1, TPGS2, TPI1, TPM1, TPM2, TPP1, TPRG1L, TPST2, TPT1, TRA2A, TRAM1, TRAM2, TRANK1, TRAPPC1, TRAPPC5, TRAPPC9, TRIM2, TRIM21, TRIM22, TRIM62, TRIM8, TRIP6, TRMT112, TRPC4AP, TRPT1, TRUB2, TSC22D2, TSPAN10, TSPAN15, TSPAN31, TSPAN9, TSPO, TSPYL1, TST, TTPAL, TTYH2, TTYH3, TUBA1A, TUFT1, TVP23C-CDRT4, TXN2, UBA52, UBA7, UBALD1, UBE2H, UBE2J1, UBE2L6, UBE3B, UBE4B, UBFD1, UBTD1, UBXN1, UBXN6, UCHL1, UCP2, UFC1, UGCG, ULK1, UQCC1, UQCC2, UQCR11, UQCRB, URGCP-MRPS24, UROD, UROS, USO1, USP2, USP20, USP33, USP4, USP53, VAC14, VAMP5, VANGL2, VAT1, VDR, VEGFA, VEGFB, VGLL3, VPS35L, VPS39, VPS41, VPS51, VSIR, VSTM2L, VTI1B, VWA1, WARS1, WASHC2A, WASHC3, WBP1, WBP1L, WBP2, WDR1, WDR26, WDTC1, WFS1, WIPI1, WIPI2, WNK4, WNT10B, WNT5B, WWC1, WWC2, WWP2, XBP1, XPNPEP1, XPO7, XRCC6, YARS1, YIF1A, YIPF3, YPEL2, YPEL3, YPEL5, YWHAB, YWHAZ, ZBTB20, ZBTB44, ZC3H12A, ZC3H7B, ZDHHC4, ZDHHC7, ZER1, ZFHX2, ZFP36, ZFP36L2, ZFP90, ZFPL1, ZFYVE28, ZFYVE9, ZMAT2, ZMAT3, ZMIZ1, ZMYM2, ZNF160, ZNF362, ZNF385A, ZNF395, ZNF429, ZNF467, ZNF483, ZNF503, ZNF513, ZNF518B, ZNF568, ZNF580, ZNF614, ZNF664, ZNF853, ZNF883, ZNRF1

Column: additional_file_7_(study_overlap)_ddaf160.xlsx-Overlap_autosomes_Up_Down-Unnamed_12
Genes (46): A4GALT, ADORA2B, AHNAK, ARSB, CALM2, CCSAP, CD44, CDC42BPA, CDCA7, CHST3, COL1A1, EMP2, ENPP2, F2R, FAR2, FBN1, FN1, FNDC3B, GPAT3, IGFBP3, IL1B, IL6ST, LAMB1, LAMC1, LGALS3, LGALS3BP, LGMN, LHFPL2, LPXN, NFKBIZ, OSBPL6, PDE7A, PLXNA2, PMAIP1, PRRX1, SH3PXD2B, SLC22A23, SLCO3A1, SULT1B1, TLR4, TMX4, TNFRSF11A, TNFRSF21, TYK2, VCAN, WNT5A

Column: additional_file_7_(study_overlap)_ddaf160.xlsx-Overlap_autosomes_Up_Down-Unnamed_13
Genes (16): AGPAT4, ANK3, ANXA1, CD226, EPSTI1, FYB1, HBE1, KIFAP3, LGALS9, LIMS1, LRRK2, LTK, MFGE8, PERP, PSTPIP2, SAMSN1
